Gene lists read by software from the paper's tables and supplementary files (Rummagene). Names were converted to human gene symbols, whatever the organism studied; row order is not kept.

Genes (5): MMP3, VEGFA, MMP9, PXN, MMP2
Column: ijms-18-00935.nxml--Gene
Caption: was conducted using cDNA. The primers used for the amplification are listed in the **Table 1**  RT-PCR primers, annealing temperature, product sizes and sequences for bFGF, VEGF, MMP2, MMP3, MMP9 and 18S genesbFGFVEGF18SMMP2MMP3MMP9PXN (ChIP assay)

Paper: PMC5454848
